Gene lists read by software from the paper's tables and supplementary files (Rummagene). Names were converted to human gene symbols, whatever the organism studied; row order is not kept.

Genes (10): TACSTD2, MCOLN1, PIKFYVE, TGFBI, SLC4A11, COL17A1, DCN, UBIAD1, PRDX3, CHST6
Column: 41431_2024_1687_MOESM1_ESM.pdf-2-Unnamed_0

Paper: PMC11607396
